Paper: PMC10746608 (part 33 of 37)
Source: Rummagene, which extracts columns of genes from supplementary tables. Genes are given as human symbols even where the study used another organism, and not in the table's order.

Column: 427_2023_709_MOESM3_ESM.xlsx-ChEA_analysis-Unnamed_27
Genes (251): ABCA10, ABCG1, ABCG2, ACOT11, ACOT13, ACOT8, ACOX2, ACOX3, ACSS2, ACTA1, AKAP1, AMBRA1, ANK1, ANKRD2, APOBEC4, ARID1B, ASIP, ASTN2, ATXN7L1, BAZ1B, BPI, CACNA1D, CAST, CAV1, CAV2, CBX2, CD48, CD93, CDKL3, CDRT4, CENPM, CEP68, CHMP4B, CLK3, COA5, COBL, COG6, COQ10B, CPEB3, CSPP1, CUL1, CYP1A1, CYP26C1, DACT1, DAPK1, DCST1, DGAT1, DHDH, DLGAP1, DNTTIP2, DSCAM, EDN3, EHBP1L1, ELF2, ENKUR, ENTPD1, ENTPD7, EPHB4, EPS15, ETV4, EYA1, F9, FBXL22, FBXO10, FBXW10, FBXW11, FCHSD2, FER, FGA, FGF18, FGFBP3, FMO3, FN3K, FOXD3, FOXJ3, FRMD6, GAK, GEMIN7, GPRC5A, GPRIN2, GRHL3, GRIA1, GRID1, HADH, HEATR5B, HPS5, HSPE1, IFT80, IGF1, IGSF3, INPP4B, ITGA9, ITGBL1, ITPR3, KCNK10, KDM3A, KDM6B, KIF1C, KIF22, KIF27, KIT, KITLG, KLF4, KLHDC4, KRT71, LAP3, LATS2, LRIG3, LRP1B, LRRN3, MAOA, MAP3K1, MAP3K4, MARK3, MATN2, MBD2, MCHR2, MED23, MFAP3, MIER3, MIF4GD, MITF, MKKS, MRPL11, MRPL52, MVK, MYBPC1, MYOF, NCOA6, NEK4, NFAM1, NINJ1, NIPA2, NOTCH2, NR2F2, NRG4, NRXN1, NUMB, NUP133, NUP54, OLIG1, OMA1, OPTC, OR4D6, PAFAH2, PARP12, PAX2, PAX3, PCDH18, PDE4D, PDE4DIP, PDE5A, PDE7B, PDRG1, PDXDC1, PEX7, PHLDB3, PIK3C3, PJA2, PKD1L1, PLA2G3, PLIN3, PMEL, POLI, PPARD, PPFIBP1, PRKCZ, PRMT3, PRR11, PSPH, PSTK, PTPN4, RALGAPA2, RANBP17, REEP1, RFTN2, RNASE6, RNF144B, SAE1, SCN9A, SCRIB, SDK2, SEC24A, SEC63, SEMA6A, SERINC3, SETBP1, SETMAR, SH2D5, SH3GL2, SHC4, SKA2, SLC35D1, SLC41A2, SLC43A1, SLC5A4, SLC6A17, SMO, SNAP29, SOX10, SOX6, SOX9, SPATA19, SPINT1, SPTAN1, SPTBN5, SREBF1, SRRM2, STAB1, STARD5, STK10, STK11IP, STX7, SYNJ2, SYTL1, TAOK1, TAS2R1, TBC1D9, TCTN1, TEX14, TF, TMEM114, TMEM59L, TPH1, TRIM16, TRPM1, TSTD2, TTC39A, TYK2, TYRP1, UBXN10, UNC93A, URB2, USP45, UVRAG, VDAC1, VRK1, VWDE, WNK2, YWHAH, ZFAT, ZFYVE19, ZNF236, ZNF436, ZNF516, ZNF521, ZNF679, ZNF780B, ZP2, ZPBP, ZZEF1

Column: 427_2023_709_MOESM3_ESM.xlsx-ChEA_analysis-Unnamed_28
Genes (260): ABCA10, ABCA5, ABCB10, ABCG1, ABCG2, ACAD8, ACOT11, ACOT13, ACOT8, ACOX2, ACOX3, ACSF3, ACTA1, ADAMTSL3, AHCY, AK1, AKAP1, AMACR, AMBRA1, ANK1, ANKDD1A, ANKRD49, APOBEC4, ARHGAP26, ARID1B, ARID3B, ART3, ASTN2, ATL1, BAZ1B, BCAP31, BMPR1B, BPI, BRAF, CACNA1D, CADM2, CAGE1, CALCB, CAST, CAV1, CCDC38, CD36, CD48, CD93, CDKL3, CELA1, CEP68, CHMP4B, CLK3, COBL, COG6, COL22A1, COL9A3, COMMD1, COQ10B, CPEB3, CRH, CROCC, CTTN, CUL1, CYB5R1, CYP26A1, CYP26C1, DACT1, DAPK1, DCC, DCST1, DDC, DGAT1, DHDH, DLGAP1, DNAJA1, DNTTIP2, DOCK2, DPEP3, DSCAM, EDN3, EHBP1L1, EIF2S2, ELF2, ENKUR, ENTPD1, ENTPD7, EPHB4, EPS15, ETV4, EYA1, FAM114A2, FANCA, FANCB, FBXO10, FBXO31, FBXW10, FBXW11, FCHSD2, FER, FGFBP3, FOXD3, FOXJ3, FRMD6, GAK, GEMIN7, GPR139, GPRC5A, GRHL3, GRIA2, GRID1, HADH, HEATR5B, HECA, HIPK2, HSPE1, IFT80, IGHMBP2, IGSF3, INPP4B, ITGA9, ITGBL1, JAM3, KDM6B, KIT, KLF4, KRT71, LAP3, LATS2, LRP1B, LRRN3, LTF, MAFK, MAOB, MAP3K1, MAP3K4, MAPK10, MATN2, MED23, MERTK, METTL22, MFAP3, MIF4GD, MIIP, MITF, MKKS, MMP16, MRPL11, MRPL52, MTIF2, MYOF, NCOA6, NEK4, NFAM1, NFKBIZ, NINJ1, NIPA2, NIPBL, NOL4, NOLC1, NOSTRIN, NOTCH2, NR2F2, NRF1, NRG2, NRG4, NRXN1, NUP133, NUP54, OPTC, OR4D6, PAFAH2, PARVG, PAX2, PAX3, PCDHB4, PDE4D, PDE7B, PDRG1, PDXDC1, PEX7, PHLDB3, PIK3C3, PJA2, PLA2G3, PLIN3, PML, PPARD, PRKG2, PRMT3, PROM1, PRR11, PSMB7, PSTK, RABGAP1L, RABL3, RALGAPA2, RALY, RELL1, RNASE6, RNF144B, RRN3, SAE1, SCN9A, SCRIB, SDK2, SEC63, SEMA6A, SETBP1, SH2D5, SHC4, SKA2, SKP1, SLC35D1, SLC41A2, SLC43A1, SLC5A1, SLC6A17, SMO, SOX10, SOX6, SOX9, SPATA19, SPATA7, SPHKAP, SPINT1, SPTBN5, SREBF1, SRRM2, STARD5, STARD6, STX7, SYTL1, TAS2R3, TBC1D9, TEKT3, TEX14, THBS2, TMEM59L, TRDN, TRIM16, TRMT61A, TRPV6, TTC21B, TUBGCP5, TVP23B, TXNRD2, TYK2, UBE2B, URB2, USP45, VDAC1, VRK1, VWC2, VWDE, XPC, YWHAH, ZFAT, ZMYND10, ZNF436, ZNF555, ZP2, ZPBP, ZZEF1

Column: 427_2023_709_MOESM3_ESM.xlsx-ChEA_analysis-Unnamed_29
Genes (248): ABCB10, ABCG1, ABCG2, ABHD1, ACAD8, ACOT11, ACOX2, ACSS2, ACTA1, ADAM2, ADRB2, AHCY, AMBRA1, ANK1, ANKDD1A, ANKRD49, APOBEC4, ARHGAP26, ARID1B, ARL9, ART3, ASTN1, ATXN7L1, BARD1, BAZ1B, BPI, BTAF1, CACNA1D, CADM2, CALCB, CAST, CAV1, CBX2, CCDC38, CCDC82, CD48, CD93, CDKL3, CEP68, CHMP4B, CKM, CLK3, COBL, COG6, COL6A3, COMMD1, COQ10B, CTTN, CUL1, CYB5R1, CYP1A1, CYP26A1, CYP26C1, DACT1, DAPK1, DGAT1, DLGAP1, DLL3, DNAJA1, DNTTIP2, DOCK2, DSCAM, ECHDC1, EHBP1L1, EIF2S2, ELF2, ENKUR, ENTPD1, ENTPD7, EPHB4, ETV4, FAM114A2, FAM131B, FANCA, FBXL22, FBXO10, FBXW10, FBXW11, FCHSD2, FGF13, FGFBP3, FOXD3, FOXJ3, FRMD6, FRMD7, FSTL4, GAK, GAPDHS, GEMIN7, GPR139, GPRC5A, GPRC5B, GPRIN2, GRIA1, GRID1, HECA, HMMR, HOPX, IFT80, IFT81, IGF1, IGF2, IGSF1, IGSF3, INHBC, INPP4B, IQCB1, KDM3A, KDM6B, KDR, KIF22, KIF27, KIRREL2, KIT, KLF4, KLHDC4, LAP3, LATS2, LILRA6, LMF1, LRP1B, LRRN3, LSM3, MAOA, MAP3K4, MATN2, MBP, MCF2, MED23, MERTK, MIF4GD, MITF, MKKS, MMP16, MRPL11, MRPL52, MSRB3, MT2A, MTIF2, MVK, MYBPC1, MYOF, NCAPG, NDUFB1, NEK1, NEK4, NFAM1, NINJ1, NOL4, NOLC1, NOSTRIN, NRF1, NRG2, NRG4, NRXN1, NTM, NUMB, NUP133, NUP54, OLIG1, OPTC, PAFAH2, PARP12, PAX2, PAX3, PCDH18, PDE4DIP, PDE5A, PDE7B, PDRG1, PDXDC1, PEX7, PHLDB3, PJA2, PKD1L1, PLAC1, PLIN3, PMEL, POLR1E, PPARD, PPFIBP1, PRKCZ, PRMT3, PRR11, PSPH, PSTK, PTPN4, RALGAPA2, RANBP17, RELL1, RNF144B, RRN3, SCRIB, SDAD1, SEC63, SEMA3D, SEMA6A, SETBP1, SETMAR, SH2D5, SKA2, SKI, SLC35D1, SLC43A1, SLC5A1, SLC6A17, SLC9A6, SMAD2, SMO, SPHKAP, SPINT1, SPTAN1, SREBF1, SRRM2, STARD5, STARD6, SUN3, SURF2, SYNJ2, SYTL1, TAOK1, TAS2R16, TAS2R3, TBC1D9, TBXAS1, TEX14, TMEM59L, TRDN, TRIM16, TRIM59, TRPM1, TVP23B, TYK2, UNC93A, URB2, UVRAG, VDAC1, VRK1, WNK2, XPC, ZFYVE19, ZMYND10, ZNF236, ZNF436, ZNF516, ZNF555, ZP2, ZPBP

Column: 427_2023_709_MOESM3_ESM.xlsx-ChEA_analysis-Unnamed_30
Genes (256): ABCG1, ABCG2, ACOT11, ACOT13, ACOX2, ACOX3, ACSS2, ACTA1, ADAM2, ADRB2, AK1, AKAP1, ALDH16A1, AMBRA1, ANK1, ANKDD1A, ANKRD49, APOBEC4, ARB2A, ARID1B, ARID3B, ARL9, ASAP1, ASIP, ASTN1, ASTN2, B3GLCT, BAG5, BAZ1B, BPI, CACNA1C, CACNA1D, CADM2, CAGE1, CAST, CAV1, CBX2, CCDC38, CCDC82, CD36, CD48, CD93, CDKL3, CELA1, CEP68, CHMP4B, CLK3, COBL, COG6, COL11A1, COL6A3, COMMD1, COQ10B, CPEB3, CRH, CTTN, CUL1, CUX2, CYP26A1, CYP26C1, CYP27B1, DACT1, DAPK1, DGAT1, DLGAP1, DNAH9, DNTTIP2, DOCK2, DPEP3, DSCAM, EDN3, EHBP1L1, EIF2S2, ELF2, ENKUR, ENTPD7, EPHB4, ETV4, EYA1, F9, FABP5, FAM114A2, FBXL22, FBXO10, FBXW10, FBXW11, FCHSD2, FGA, FOXD3, FOXJ3, FRMD6, FSTL4, GAK, GAPDHS, GDNF, GEMIN7, GNPTAB, GPRC5A, GPRC5B, GPRIN2, GRHL3, GRIA1, GRIA2, GRID1, HEATR5B, HIPK2, HPS5, IFT80, IFT81, IGF1, IGF2, IGSF3, INPP4B, ITGA9, ITPR3, KCNK10, KIF22, KIRREL2, KIT, KLF4, KLHDC4, KRT71, LAP3, LATS2, LCAT, LHFPL3, LILRA6, LIN28B, LRRN3, LSM3, MAOA, MAP3K1, MAP7D3, MAPK10, MATN2, MBD2, MC1R, MIF4GD, MITF, MKKS, MMP16, MOB4, MRPL11, MSRB3, MTIF2, MYBPC1, MYOF, NINJ1, NIPA2, NOL4, NOLC1, NOTCH2, NRF1, NRG4, NTAN1, NTM, NUMB, NUP133, NUP54, OLIG1, OMA1, OPTC, PARVG, PAX2, PAX3, PCDH18, PDE4D, PDE4DIP, PDE5A, PDRG1, PDXDC1, PEX7, PHLDB3, PJA2, PKD1L1, PLA2G3, PLEKHM3, PLIN3, PML, POLI, POLR1E, POMC, PPFIBP1, PRKCZ, PRMT3, PRR11, RAB3GAP1, RABGAP1L, RABL3, RALGAPA2, RANBP17, REEP1, RELL1, RHBDD1, RNF144B, RSL1D1, S100A12, SAE1, SDK2, SEC24A, SEC63, SEMA3D, SEMA6A, SERINC3, SETBP1, SETMAR, SH3GL2, SKA2, SKI, SLC25A38, SLC35D1, SLC41A2, SLC5A1, SLC9A6, SOX10, SOX9, SPATA19, SPATA7, SPINT1, SREBF1, STX7, STXBP6, SUN3, SYTL1, TAS2R16, TBC1D9, TEKT3, TEX14, THBS2, TMEM59L, TPH1, TRIM16, TRIM59, TRPM1, TTC39A, TVP23B, TVP23C, TXNRD2, TYK2, UBE2B, URB2, VDAC1, VRK1, VWDE, WASF3, WDR62, XCR1, YWHAH, ZFYVE19, ZMYND10, ZNF236, ZNF436, ZNF516, ZNF679, ZP2, ZPBP

Column: 427_2023_709_MOESM3_ESM.xlsx-ChEA_analysis-Unnamed_31
Genes (263): ABCA10, ABCB10, ABCG1, ABCG2, ABHD1, ACOT11, ACOT13, ACOT8, ACSS2, ADAM2, ADRB2, AK1, AKAP1, ALDH16A1, AMBRA1, ANK1, APOBEC4, ARHGAP26, ARID1B, ARID3B, ARL9, ASAP1, ASTN1, ASTN2, B3GLCT, BAG5, BAZ1B, BMPR1B, CACNA1C, CACNA1D, CAGE1, CALCB, CBX2, CCDC38, CCDC82, CD36, CD48, CD93, CDKL3, CENPE, CENPM, CEP68, CHMP4B, CLDN17, CLK3, COBL, COG6, COL11A1, COL6A3, COMMD1, COQ10B, CPEB3, CRH, CROCC, CTTN, CXCL10, CYB5R1, CYP1A1, CYP26A1, CYP26C1, CYP27B1, DACT1, DAPK1, DCC, DDC, DGAT1, DHDH, DLGAP1, DMRT3, DOCK2, DPEP3, DSCAM, EDN3, EHBP1L1, EIF2S2, ELF2, ENKUR, ENTPD7, ETV4, EYA1, F9, FABP5, FBN3, FBXL22, FBXO10, FBXW10, FBXW11, FCHSD2, FOXD3, FOXJ3, FRMD6, FSTL4, GALR1, GAPDHS, GDNF, GEMIN7, GGT6, GNG4, GPRC5A, GPRC5B, GPRIN2, GRHL3, GRIA1, GRIA2, GRID1, HEATR5B, HECA, HMGA2, HSPA13, IFT80, IFT81, IGF2, IGHMBP2, IGSF3, INPP4B, ITPR3, KCNK10, KDM6B, KIF22, KIRREL2, KIT, KRT71, LAP3, LCAT, LIN28B, LRP1B, LSM3, LTF, MAFK, MAP7D2, MARVELD3, MBP, MED23, MERTK, METTL22, MIF4GD, MITF, MKKS, MOB4, MRPL11, MRPL52, MVK, MYO9A, MYOF, NCAPG, NDUFB1, NEK4, NFAM1, NID2, NINJ1, NIPA2, NOCT, NOSTRIN, NOTCH2, NPAS3, NR2F2, NRF1, NRG2, NRG4, NRXN1, NT5DC2, NTM, NUMB, NUP133, NUP54, OLIG1, OMA1, OPTC, OR2B11, PAFAH2, PARP12, PARVG, PAX2, PAX3, PCDH18, PDE4D, PDE5A, PDRG1, PEX7, PHLDB3, PIK3C3, PJA2, PKD1L1, PLAC8L1, PLEKHM3, PLIN3, PML, POLR1E, POMC, PPARD, PPFIBP1, PPM1D, PROM1, PRR11, PRX, PTPN4, RAB3GAP1, RABL3, RALGAPA2, REEP1, RELL1, RNF144B, RNPC3, SCRIB, SDHAF3, SEC24A, SEC63, SEMA6A, SETBP1, SETMAR, SHC4, SLC35D1, SLC39A8, SLC41A2, SLC5A1, SLC6A17, SMO, SOX10, SPATA19, SPINT1, SPTBN5, SREBF1, SRP72, SRRM2, STARD5, STARD6, STK11IP, STX7, SURF2, SYNJ2, SYTL1, TAS2R16, TAS2R38, TBC1D9, TEX14, THBS2, TLX3, TMEM114, TMEM59L, TNKS2, TRIM16, TRIM59, TRMT61A, TRPV6, TSTD2, TXNRD2, TYK2, UBE2B, URB2, USP45, VDAC1, VPS26B, VRK1, VWDE, WDR62, XPC, ZFAT, ZFYVE19, ZNF436, ZNF516, ZNF555, ZP2, ZPBP

Column: 427_2023_709_MOESM3_ESM.xlsx-ChEA_analysis-Unnamed_32
Genes (241): ABCA10, ABCG1, ABCG2, ACAD8, ACOT11, ACOT13, ACOX2, ACOX3, ACSS2, ADAM2, ADAMTS13, ADRB2, AHCY, AK1, AKAP1, ALDH16A1, AMBRA1, ANK1, ANKDD1A, ANKRD2, ANKRD49, APOBEC4, ARID1B, ART3, ASAP1, ASTN1, ASTN2, ATXN7L1, BAG5, BAZ1B, BMPR1B, BRAF, CACNA1C, CACNA1D, CAGE1, CALCB, CAST, CD48, CD93, CDKL3, CELA1, CHMP4B, CLDN17, CLK3, COBL, COL11A1, COMMD1, COQ10B, CRH, CROCC, CTTN, CUL1, CXCL10, CYB5R1, CYP26A1, CYP27B1, DAPK1, DCC, DDC, DGAT1, DHDH, DMRT3, DNAH9, DNAJA1, DNTTIP2, DOCK2, DPEP3, DSCAM, EHBP1L1, EIF2S2, ELF2, ENKUR, ENTPD7, ETV4, EYA1, FAM114A2, FANCB, FBXO10, FBXW11, FCHSD2, FOXJ3, FRMD6, FSTL4, GAK, GALR1, GAPDHS, GEMIN7, GNG4, GPR139, GPRC5A, GPRC5B, GRIA2, GRID1, HEATR5B, HECA, HPS5, HSPA13, HSPE1, IFT80, IGF1, IGSF1, IGSF3, INPP4B, ISG15, ITGA9, ITPR3, KCNK10, KDM6B, KIT, KLF4, LATS2, LHFPL3, LIAS, LMF1, LRRN3, MAFK, MAOA, MAP7D3, MAPK10, MATN2, MBD2, MCHR2, MED23, MERTK, MIER3, MIF4GD, MITF, MKKS, MMP16, MORC1, MRPL11, MRPL52, MTIF2, MVK, MYBPC1, MYOF, NFAM1, NINJ1, NKAIN2, NOLC1, NOTCH2, NPAS3, NPTX1, NR2F2, NRXN1, NT5DC2, NUMB, NUP133, NUP54, OMA1, OPTC, OTOF, PAX2, PAX3, PCDH18, PDE4D, PDE5A, PDRG1, PDXDC1, PEX7, PHLDB3, PIK3C3, PJA2, PKD1L1, PLEKHM3, PLIN3, PMEL, PML, POLR1E, PPARD, PPM1D, PRKCZ, PRMT3, PRR11, RALGAPA2, RANBP17, RELL1, RIMKLA, RNASE6, RNF144B, RNPC3, RRN3, SCRIB, SDHAF3, SDK2, SEMA3D, SEMA6A, SERINC3, SETBP1, SETMAR, SHC4, SLC35D1, SLC41A2, SLC43A1, SLC5A1, SLC6A17, SLC9A6, SMO, SMYD2, SOX6, SPATA19, SPATA7, SPINT1, SPTBN5, SREBF1, STARD5, STC2, STX7, SUN3, SYTL1, TBC1D9, TBXAS1, TEX14, THBS2, TLX3, TMEM114, TMEM242, TNKS2, TRDN, TRIM16, TRIM59, TRPM1, TSTD2, TTC39A, TYK2, TYRP1, UMOD, VDAC1, VPS26B, VRK1, VWDE, WDR62, WNK2, XPC, ZFAT, ZFYVE19, ZMYND10, ZNF436, ZNF516, ZNF555, ZPBP

Column: 427_2023_709_MOESM3_ESM.xlsx-ChEA_analysis-Unnamed_33
Genes (269): ABCA10, ABCB10, ABCG1, ABCG2, ABHD1, ACOT11, ACOT13, ACOX2, ACOX3, ACSS2, ACTA1, ADAM2, ADRB2, AHCY, AK1, AKAP1, AMBRA1, ANK1, ANKRD49, APOBEC4, ARB2A, ARID1B, ARID3B, ARL9, ASTN1, ATL1, BAZ1B, BPI, CACNA1C, CACNA1D, CAGE1, CALCB, CCDC82, CD48, CD93, CDKL3, CENPM, CHMP4B, CLDN17, CNTN6, COBL, COG6, COL11A1, COL6A3, COQ10B, CPEB3, CRH, CROCC, CTTN, CUL1, CXCL10, CYP26C1, CYP27B1, DAPK1, DCC, DCST1, DDC, DGAT1, DHDH, DMRT3, DNAJA1, DNAJB9, DNTTIP2, DOCK2, DPEP3, DSCAM, EHBP1L1, EIF2S2, ELF2, ENKUR, ENTPD7, ERBB4, ETV4, FABP5, FAM131B, FANCA, FBXL22, FBXO10, FBXO31, FBXW10, FBXW11, FCHSD2, FGA, FGFBP3, FOXD3, FRMD6, FRMD7, FSTL4, GAK, GALR1, GDNF, GLRA1, GNG10, GNG4, GPRC5A, GPRC5B, GPRIN2, GRIA1, GRIA2, GRID1, HADH, HEATR5B, HECA, HIPK2, HMGA2, IFT80, IFT81, IGF1, IGSF3, INPP4B, ITPR3, KCNK10, KDM6B, KIF1C, KIT, LAP3, LATS2, LCAT, LIAS, LIN28B, LRP1B, LSM3, LTF, MAOA, MAOB, MAPK10, MARK3, MATN2, MBD2, MC1R, MCF2, MED23, METTL22, MIER3, MIF4GD, MMP16, MRPL11, MRPL52, MTIF2, MVK, MYBPC1, MYO9A, MYOF, NCAPD3, NFAM1, NID2, NINJ1, NIPA2, NKAIN2, NOL4, NOLC1, NOSTRIN, NOTCH2, NPAS3, NR2F2, NRF1, NRG2, NRG4, NRXN1, NT5DC2, NTAN1, NTM, NUDT15, NUMB, NUP133, NUP54, OLIG1, OMA1, OPTC, OTOF, PAFAH2, PARVG, PAX2, PCDH18, PCDHA1, PDE4D, PDE4DIP, PDE5A, PDE7B, PDRG1, PDXDC1, PEX7, PHLDB3, PIK3C3, PITRM1, PJA2, PLA2G3, PLAG1, PLIN3, PML, POMC, PPARD, PPFIBP1, PPM1D, PPP2CA, PRKCZ, PRMT3, PRR11, PUSL1, RAB3GAP1, RABL3, RALGAPA2, RANBP17, RHBDD1, RNF144B, RNPC3, RRN3, SCRIB, SDAD1, SDK2, SEC63, SEMA6A, SETBP1, SETMAR, SHC4, SKA2, SKI, SLC35D1, SLC43A1, SLC5A1, SLC9A6, SMO, SOX10, SPATA19, SPATA7, SPHKAP, SPINT1, SREBF1, SRP72, STARD5, STC2, STX7, STXBP6, SURF2, SYNJ2, SYTL1, TAS2R16, TBC1D9, TBXAS1, TCOF1, TEX14, TF, TMEM59L, TOE1, TP53BP1, TRA2B, TRDN, TRIM16, TRIM59, TRPM1, TSTD2, TTC39A, TUBGCP5, TYK2, TYRP1, UNC93A, URB2, USP45, VDAC1, VRK1, VWDE, XPC, ZFYVE19, ZMYND10, ZNF236, ZNF436, ZNF555, ZP2, ZPBP

Column: 427_2023_709_MOESM3_ESM.xlsx-ChEA_analysis-Unnamed_34
Genes (258): ABCA10, ABCB10, ABCG1, ABCG2, ABHD1, ACMSD, ACOT11, ACOT13, ACOX2, ACSS2, ADAM2, ADAMTS13, ADRB2, AHCY, AK1, AKAP1, ANK1, ANKDD1A, ANKRD50, APOBEC4, ARID1B, ARID3B, ART3, ASTN1, ASTN2, ATL1, BPI, BRAF, BTAF1, CACNA1C, CACNA1D, CADM2, CAGE1, CALCB, CAV2, CD48, CD93, CENPE, CHMP4B, CLDN17, COBL, COG6, COL11A1, COL6A3, COMMD1, COQ10B, CPEB3, CRH, CROCC, CTTN, CUL1, CXCL10, CYB5R1, CYP1A1, CYP26C1, DACT1, DAPK1, DEFB103B, DHDH, DLGAP1, DLL3, DMRT3, DNAH9, DNAJA1, DNTTIP2, DOCK2, DPEP3, DSCAM, EHBP1L1, EIF2S2, ENTPD7, ERBB4, ETV4, F9, FANCA, FBXL22, FBXO31, FBXW11, FCHSD2, FGF18, FRMD6, FRMD7, GALR1, GEMIN7, GNG4, GPRC5A, GRIA1, GRIA2, HADH, HAS2, HEATR5B, HECA, HMGA2, HMMR, IFT80, IFT81, IGF2, IGHMBP2, IGSF3, IGSF9B, INPP4B, ITGA9, ITPR3, KIF27, KIT, KITLG, LAP3, LATS2, LCAT, LIAS, LILRA6, LIN28B, LMF1, LRP1B, LRRN3, LSM3, LTF, MAFK, MAOB, MAP7D2, MAPK10, MARK2, MATN2, MBP, MCHR2, MED23, MERTK, MIER3, MIF4GD, MITF, MRPL11, MRPL52, MSRB3, MTIF2, MVK, MYBPC1, MYOF, NCAPG, NFAM1, NINJ1, NIPA2, NKAIN2, NOCT, NOLC1, NOTCH2, NPAS3, NPTX1, NR2F2, NRF1, NRG4, NRXN1, NTM, NUMB, NUP54, OLIG1, OMA1, OPTC, PARP12, PAX2, PAX3, PCDH18, PDE4D, PDE4DIP, PDE5A, PDRG1, PDXDC1, PEX7, PHLDB3, PIK3C3, PITRM1, PJA2, PLA2G3, PLXNA4, POLR1E, PPARD, PPM1D, PPP2CA, PRKCZ, PRMT3, PRR11, PSMB7, RABGAP1L, RABL3, RALGAPA2, RBP5, RELL1, RNASE6, RNF103, RNF144B, RRN3, RSL1D1, SAE1, SCRIB, SDK2, SEMA3D, SEMA6A, SERINC3, SETBP1, SETMAR, SHC4, SKA2, SLC35D1, SLC41A2, SLC43A1, SLC5A1, SLC5A4, SLC6A17, SLC9A6, SMO, SMYD2, SNCG, SOX6, SPATA19, SPINT1, SREBF1, STC2, STX7, SUN3, SUSD3, SYNJ2, TAOK1, TBC1D9, TCOF1, TEX14, TH, TLX3, TMEM59L, TNKS2, TOE1, TPH1, TRA2B, TRDN, TRIM16, TRIM59, TRPM1, TTC21B, TTC39A, TYK2, UNC93A, USP45, VDAC1, VPS26B, VRK1, VWC2, WDR62, YWHAH, ZFAT, ZFYVE19, ZMYND10, ZNF236, ZNF286A, ZNF436, ZNF516, ZNF555, ZNF780B, ZP2, ZPBP, ZZEF1

Column: 427_2023_709_MOESM3_ESM.xlsx-ChEA_analysis-Unnamed_35
Genes (256): ABCB10, ABCG1, ABCG2, ABHD1, ACMSD, ACOT11, ACOT13, ACOT8, ACOX2, ACOX3, ACTA1, ADAM2, ADAMTS13, ADRB2, AHCY, AK1, AKAP1, AMBRA1, ANK1, APOBEC4, ARB2A, ARID1B, ARID3B, ARL9, ART3, ASAP1, ASTN1, ASTN2, ATL1, B3GLCT, BAZ1B, BPI, CACNA1C, CADM2, CAGE1, CALCB, CAST, CAV1, CCDC82, CD48, CDKL3, CHMP4B, CLK3, COBL, COG6, COL11A1, COQ10B, CRH, CROCC, CTTN, CUX2, CYB5R1, CYP1A1, CYP26A1, CYP26C1, CYP27B1, DCC, DCST1, DDC, DHDH, DMRT3, DNAJA1, DNTTIP2, DOCK2, DPEP3, DSCAM, DTD1, ECHDC1, EHBP1L1, ELF2, ENTPD1, ERBB4, ETV4, EYA1, FABP5, FAM114A2, FAT4, FBN3, FBXO31, FBXW11, FCHSD2, FGD6, FMO3, FRMD6, FSTL4, GAK, GDNF, GEMIN7, GNG10, GNG4, GPR15, GPRC5A, GPRC5B, GPRIN2, GRIA1, GRIA2, HAS2, HECA, HMGA2, HOPX, HSPE1, IFT80, IFT81, IGSF3, INPP4B, INPP5J, ISG15, ITGA9, ITGBL1, ITPR3, KCNK10, KDM3A, KIF22, KIF27, KIT, KLHDC4, LAP3, LATS2, LCAT, LIAS, LRIG3, LTF, MAFK, MAOA, MAP7D3, MAPK10, MARVELD3, MATN2, MBD2, MBP, MC1R, MC2R, MED23, MFAP3, MIER3, MIF4GD, MITF, MMP16, MRPL11, MRPL52, MTIF2, MYBPC1, MYO9A, MYOF, NDUFB1, NINJ1, NKAIN2, NOL4, NOLC1, NOTCH2, NPAS3, NPTX1, NR2F2, NRF1, NRG2, NRG4, NRXN1, NTAN1, NTM, NUMB, NUP133, NUP54, OLIG1, OMA1, OPCML, OPTC, PAX2, PAX3, PCDH18, PDE4D, PDE4DIP, PDE5A, PDRG1, PDXDC1, PEX7, PIK3C3, PITRM1, PJA2, PKD1L1, PLAC1, PLAG1, PLEKHH1, PLEKHM3, PLIN3, POLR1E, PPARD, PPFIBP1, PPM1D, PPP2CA, PRKCZ, PROM1, PRR11, PSMB7, PSPH, RABGAP1L, RALY, RELT, RNF103, RNF144B, RRN3, SAE1, SCRIB, SDAD1, SDHAF3, SEMA6A, SETBP1, SETMAR, SHC4, SLC25A38, SLC35D1, SLC41A2, SLC43A1, SMO, SMYD2, SNAP29, SOCS4, SPATA19, SPATA7, SPINT1, SREBF1, SRP72, STC2, STX7, SUSD3, SYTL1, TAOK1, TAS2R38, TBC1D9, TBXAS1, TEX14, TH, TMEM114, TMEM59L, TNKS2, TPH1, TRA2B, TRAPPC8, TRDN, TRIM16, TRMT61A, TRPM1, TTC39A, TUBGCP5, URB2, USP45, UVRAG, VDAC1, VPS26B, VRK1, XPC, ZFYVE19, ZNF236, ZNF436, ZNF516, ZP2, ZPBP

Column: 427_2023_709_MOESM3_ESM.xlsx-ChEA_analysis-Unnamed_36
Genes (262): ABCG1, ABCG2, ABHD1, ACMSD, ACOT11, ACOT13, ACOX2, ACOX3, ACSF3, ACSS2, ADAM2, ADAMTS13, ADRB2, AHCY, AK1, AKAP1, ALDH18A1, AMACR, AMBRA1, ANK1, APOBEC4, ARB2A, ARID1B, ARID3B, ASAP1, ASIP, ASTN1, ASTN2, ATL1, B3GLCT, BAZ1B, BPI, BTAF1, CACNA1D, CADM2, CAGE1, CALCB, CCDC38, CCDC70, CCDC82, CD48, CHMP4B, CKM, CLK3, COBL, COL11A1, COL6A3, COQ10B, CRH, CTTN, CUL1, CYB5R1, CYP1A1, CYP1A2, CYP26C1, CYP27B1, DAPK1, DCC, DCST1, DDC, DGAT1, DLL3, DNAH3, DNAJB9, DNTTIP2, DOCK2, DPEP3, DSCAM, ECHDC1, EHBP1L1, ELF2, ENKUR, EPS15, ERBB4, ETV4, FABP5, FAM114A2, FAT4, FBXL22, FBXW11, FCHSD2, FRMD6, FSTL4, GAK, GALR1, GAPDHS, GCNT7, GEMIN7, GLRA1, GPRC5A, GPRC5B, GPRIN2, GRHL3, GRIA1, GRIA2, HEATR5B, HECA, HMGA2, HMMR, HPS5, HSD3B7, HSPD1, HSPE1, IFT80, IGF1, IGHMBP2, IGSF3, INPP4B, ISG15, ITGA9, ITGBL1, ITPR3, KDM3A, KIF27, KIT, KITLG, KLF4, LAP3, LATS2, LHFPL3, LIN28B, LRIG3, LRP1B, MAOA, MAP3K1, MAP7D2, MARVELD3, MATN2, MBP, MC1R, MED23, MERTK, METAP2, METTL22, METTL8, MFAP3, MIER3, MIF4GD, MITF, MKKS, MMP16, MRPL11, MRPL52, MSRB3, MTIF2, MYBPC1, MYOF, NCAPD3, NCOA6, NDUFB1, NFAM1, NID2, NINJ1, NIPA2, NOL4, NOLC1, NOSTRIN, NOTCH2, NPAS3, NPTX1, NR2F2, NRF1, NRG2, NRG4, NT5DC2, NTAN1, NTM, NUMB, NUP54, OMA1, OPCML, OPTC, OTOF, PAFAH2, PAX2, PAX3, PCDH18, PCDHA1, PDE5A, PDRG1, PDXDC1, PEX7, PHLDB3, PIK3C3, PITRM1, PKD1L1, PLAC1, PLIN3, POLR1E, PPARD, PPM1D, PPP2CA, PRKCZ, PRMT3, PROM1, PRR11, PUSL1, RAB3GAP1, RABGAP1L, RABL3, RALGAPA2, RELL1, RELT, RHPN1, RNF144B, RNPC3, RRN3, SDK2, SEC63, SEMA6A, SETBP1, SETMAR, SF3B1, SHC4, SLC35D1, SLC41A2, SLC43A1, SLC5A1, SLC9A6, SLCO1A2, SMO, SMYD2, SOX10, SPATA19, SPATA7, SPINT1, SPMAP2L, SPTBN5, SREBF1, STARD6, STC2, STX7, STXBP6, SYTL1, TAOK1, TBC1D9, TCOF1, TEX14, TH, THBS2, TLX3, TMEM242, TMEM59L, TNKS2, TOE1, TPH1, TRDN, TRIM16, TRPM1, TUBGCP5, TYRP1, URB2, VDAC1, VPS26B, VRK1, XCR1, ZFAT, ZFYVE19, ZMYND10, ZNF236, ZNF436, ZP2

Column: 427_2023_709_MOESM3_ESM.xlsx-ChEA_analysis-Unnamed_37
Genes (271): ABCA10, ABCA5, ABCB10, ABCG1, ABCG2, ACOT11, ACOX2, ACOX3, ACSF3, ACSS2, ACTA1, ADAM2, ADAMTS13, AHCY, AK1, AKAP1, ALDH16A1, ALDH18A1, AMACR, AMBRA1, ANK1, ANKRD49, ARHGAP26, ARID1B, ARL9, ART3, ASAP1, ASTN1, ASTN2, BARD1, BPI, CACNA1C, CACNA1D, CAGE1, CAV1, CCDC70, CCDC82, CD48, CELA1, CENPE, CENPM, CHMP4B, CKB, CLDN17, CLK3, COBL, COL11A1, COL6A3, COQ10B, CRH, CTTN, CUL1, CYB5R1, CYP1A1, CYP27B1, DCC, DCST1, DDC, DLL3, DNAH3, DNAJA1, DNAJB9, DOCK2, DPEP3, DTD1, ECHDC1, EHBP1L1, ELF2, ENTPD7, ERBB4, ETV4, EYA1, F9, FABP5, FAM114A2, FANCA, FAT4, FBN3, FBXL22, FBXO10, FBXO31, FBXW11, FCHSD2, FER, FGD6, FRMD6, FSTL4, GALR1, GAPDHS, GDNF, GEMIN7, GGT6, GNG10, GNG4, GPRC5A, GPRC5B, GPRIN2, GRIA1, GRIA2, HEATR5B, HECA, HIPK2, HMGA2, HPS5, HSPD1, HSPE1, IGF1, IGHMBP2, IGSF3, INPP4B, INPP5J, ITPR3, KCNK10, KDM3A, KIF22, KIT, KLF4, LAP3, LATS2, LILRA6, LRIG3, LRP1B, LSM3, MAOB, MAP3K1, MARK2, MARK3, MARVELD3, MATN2, MBP, MC1R, MC2R, MED23, METTL8, MFAP3, MGAM, MIER3, MIF4GD, MITF, MMP16, MRPL11, MRPL52, MSRB3, MT1F, MVK, MYBPC1, NCAPD3, NFAM1, NID2, NINJ1, NIPA2, NKAIN2, NOL4, NOLC1, NOTCH2, NPAS3, NR2F2, NRF1, NRG4, NRXN1, NTM, NUMB, NUP54, OLIG1, OMA1, OPTC, OR9A4, OTOF, PAFAH2, PARP12, PAX2, PAX3, PCDHB4, PDE5A, PDXDC1, PEX7, PHLDB3, PIK3C3, PITRM1, PJA2, PKD1L1, PLA2G3, PLAG1, PLEKHM3, PLIN3, PLXNA4, PML, POLR1E, POMC, PPARD, PPFIBP1, PPM1D, PPP2CA, PRICKLE4, PRKCZ, PROM1, PRR11, PSMB7, PTPN4, PUSL1, RAB3GAP1, RABL3, RALGAPA2, RALY, RELL1, RELT, RNF103, RNF144B, RNPC3, RRN3, RSL1D1, S100A12, SCRIB, SDAD1, SDK2, SEMA3D, SEMA6A, SETMAR, SF3B1, SHC4, SKA2, SKI, SLC35D1, SLC41A2, SLC43A1, SLC5A1, SLC9A6, SMO, SMYD2, SNCG, SPATA7, SPINT1, SREBF1, STC2, STK11IP, STXBP6, SYTL1, TBC1D9, TEX14, THBS2, TMEM59L, TNKS2, TPH1, TRA2B, TRIM16, TRIM59, TRPM1, TSTD2, TTC21B, TTC39A, TVP23B, TYK2, TYRP1, UMOD, UNC93A, USP45, UVRAG, VDAC1, VPS26B, VRK1, WASF3, WDR62, XPC, ZFAT, ZFYVE19, ZNF236, ZNF555, ZNF679, ZNF780B, ZP2, ZPBP

Column: 427_2023_709_MOESM3_ESM.xlsx-ChEA_analysis-Unnamed_38
Genes (253): ABCA10, ABCA5, ABCG1, ABCG2, ABHD1, ACMSD, ACOX2, ACOX3, ACSS2, ADAM2, ADAMTS13, ADRB2, AHCY, AK1, AKAP1, ALDH16A1, ALDH18A1, AMBRA1, ANK1, ARHGAP26, ARID1B, ARID3B, ARL9, ASAP1, ASB11, ASIP, ASTN1, ASTN2, ATL1, BAG5, BARD1, BPI, BRAF, BTAF1, CACNA1C, CACNA1D, CAGE1, CALCB, CD27, CD48, CENPE, CENPM, CHMP4B, CKB, CKM, CLDN17, CLK3, COBL, COL11A1, COL6A3, COMMD1, COQ10B, CRH, CTTN, CUL1, CYB5R1, CYP1A2, CYP26C1, CYP27B1, DCST1, DDC, DLL3, DNAH9, DNAJA1, DNAJB9, DOCK2, DSCAM, DTD1, ECHDC1, EHBP1L1, ELF2, ENKUR, ERBB4, ETV4, EVC2, EYA1, FAM114A2, FBXL22, FBXO10, FBXW11, FCHSD2, FER, FGD6, FGF18, FN3K, FOXJ3, FRMD6, FRMD7, FSTL4, GABRA5, GALR1, GEMIN7, GNG10, GPRC5A, GPRC5B, GRIA1, GRIA2, GRID1, HECA, HMGA2, HMMR, HSPA13, HSPD1, HSPE1, IFT81, IGHMBP2, IGSF1, IGSF3, INPP4B, INPP5J, ITGA9, KCNK10, KDM3A, KIF27, KIT, LAP3, LATS2, LCAT, LIAS, LILRA6, LIN28B, LMF1, LRIG3, LRP1B, LRRN3, LTF, MAFK, MAOA, MAOB, MAP7D3, MARK3, MATN2, MBP, MC2R, METTL8, MIER3, MITF, MRPL11, MRPL52, MYOF, NDUFB1, NFAM1, NID2, NINJ1, NOLC1, NOTCH2, NPAS3, NPTX1, NR2F2, NRF1, NRG2, NRG4, NRXN1, NTM, NUMB, NUP133, NUP54, OLIG1, OMA1, OPTC, PAFAH2, PARP12, PAX2, PCDH18, PCDHA1, PDE4DIP, PDE5A, PDE7B, PDXDC1, PEX7, PHLDB3, PITRM1, PJA2, PLA2G3, PLAC1, PLAG1, PLEKHH1, PLXNA4, PML, POLR1E, PPARD, PPM1D, PRICKLE4, PRKCZ, PROM1, PRR11, PSMB7, PUSL1, RAB3GAP1, RABL3, RALGAPA2, RALY, RBM11, RELL1, RELT, RHPN1, RIMKLA, RNF103, RNPC3, RRN3, RSL1D1, S100A12, SCRIB, SDK2, SEC24A, SEMA3D, SETBP1, SHC4, SIAE, SLC35D1, SLC41A2, SLC43A1, SLC5A1, SLC6A17, SLC9A6, SMO, SMYD2, SNCG, SOX10, SPINT1, STARD5, STC2, STX7, SYNJ2, TAS2R16, TEX14, TF, TMEM132D, TMEM59L, TOE1, TRA2B, TRDN, TRIM16, TRIM59, TRPM1, TRPV6, TTC21B, TYRP1, UBE2B, UNC93A, URB2, USP45, VDAC1, VRK1, WNK2, XPC, ZFAT, ZNF236, ZNF436, ZNF516, ZNF555, ZP2, ZPBP

Column: 427_2023_709_MOESM3_ESM.xlsx-ChEA_analysis-Unnamed_39
Genes (247): ABCA5, ABCB10, ABCG1, ABCG2, ACMSD, ACOX2, ACOX3, ACSS2, ADAM2, ADRB2, AHCY, AK1, AKAP1, ALDH16A1, AMBRA1, ANK1, ARHGAP26, ARL9, ART3, ASAP1, ASIP, ASTN1, ASTN2, BAG5, BARD1, BAZ1B, CACNA1C, CACNA1D, CADM2, CAGE1, CALCB, CAV1, CBX2, CD27, CD48, CENPM, CHMP4B, CKB, COBL, COL11A1, COQ10B, CPEB3, CRH, CTTN, CUL1, CUX2, CYB5R1, CYP1A1, CYP26A1, CYP27B1, DAPK1, DDC, DGAT1, DNTTIP2, DPEP3, ECHDC1, ELF2, ERBB4, ETNPPL, ETV4, EYA1, FAM114A2, FBN3, FBXL22, FBXW11, FCHSD2, FER, FGF13, FN3K, FRMD6, GAK, GALR1, GDNF, GEMIN7, GGT6, GNG4, GPRC5A, GPRC5B, GRIA1, GRIA2, HAS2, HEATR5B, HECA, HMMR, HSPA13, HSPD1, HSPE1, IFT80, IFT81, IGF1, IGHMBP2, IGSF3, INPP4B, INPP5J, ISG15, ITPR3, KDM3A, KIF22, KIT, KLHDC4, LAP3, LATS2, LCAT, LMF1, LRIG3, LTF, MAFK, MAOA, MAOB, MAP3K1, MAP7D2, MARK2, MARVELD3, MATN2, MBP, MC1R, MC2R, MED23, METAP2, METTL8, MIER3, MITF, MMP16, MORC1, MRPL11, MSRB3, MTIF2, MVK, NCAPD3, NCAPG, NDUFB1, NEK4, NID2, NINJ1, NKAIN2, NOL4, NOLC1, NOTCH2, NPAS3, NRF1, NRG4, NRXN1, NT5DC2, NTM, NUMB, NUP133, NUP54, OLIG1, OMA1, OPTC, OR13C8, PAFAH2, PARP12, PAX2, PCDH18, PDE4DIP, PDE5A, PDRG1, PDXDC1, PEX7, PHLDB3, PIK3C3, PITRM1, PJA2, PKD1L1, PLA2G3, PLAC1, PLAC8L1, PLAG1, PLXNA4, POLR1E, PPARD, PPFIBP1, PPM1D, PPP2CA, PRKCZ, PROM1, PRR11, PSMB7, PTPN4, PUSL1, RABGAP1L, RABL3, RALY, RBM11, RELL1, RELT, RFTN2, RHPN1, RIMKLA, RNF103, RNF144B, RNPC3, RRN3, RSL1D1, SDAD1, SEMA3D, SETMAR, SF3B1, SHC4, SKI, SLC25A38, SLC35D1, SLC41A2, SLC5A1, SLCO1A2, SMAD2, SMO, SMYD2, SNCG, SOX10, SPATA19, SPATA7, SPHKAP, SPINT1, STC2, STXBP6, SUSD3, SYNM, TAOK1, TAS2R16, TEX14, TMEM132D, TMEM59L, TMEM71, TNKS2, TP53BP1, TRDN, TRIM16, TRIM59, TRPM1, TTC21B, TXNRD2, TYRP1, UBE2B, UMOD, UNC93A, URB2, VDAC1, VPS26B, VWC2, VWDE, WDR62, ZFAT, ZMYND10, ZNF236, ZP2

Column: 427_2023_709_MOESM3_ESM.xlsx-ChEA_analysis-Unnamed_40
Genes (255): ABCA10, ABCG1, ABCG2, ABHD1, ACMSD, ACOT13, ACOX3, ACSS2, ADRB2, AHCY, AK1, AKAP1, ALDH16A1, ALDH18A1, AMACR, AMBRA1, ANK1, ANKRD50, ARID1B, ART3, ASAP1, ASIP, ASTN1, ASTN2, ATL1, BAG5, BAZ1B, BPI, CACNA1C, CACNA1D, CADM2, CAGE1, CALCB, CAV2, CBX2, CCDC70, CD48, CDRT4, CHMP4B, CKB, CLDN17, CNTN6, COBL, COL11A1, COL22A1, COL6A3, COMMD1, CROCC, CTTN, CUL1, CYB5R1, CYP26A1, CYP26C1, CYP27B1, DDC, DNAH3, DNAH9, DNAJB9, DOCK2, DPEP3, DTD1, EHBP1L1, ELF2, EPS15, ERBB4, ETV4, F9, FAT4, FBN3, FBXL22, FBXO10, FBXW11, FCHSD2, FER, FGF13, FOXJ3, FRMD6, FSTL4, GAK, GALR1, GEMIN7, GGT6, GGT7, GNG10, GNG4, GPRC5A, GPRC5B, GRHL3, GRIA2, HAS2, HEATR5B, HECA, HMMR, HOPX, HSD3B7, HSPA13, HSPD1, IFT80, IFT81, IGF2, IGHMBP2, IGSF3, INHBC, INPP4B, ITGA9, ITGBL1, ITPR3, JAM3, KDM3A, KIF27, KIT, KLHDC4, LATS2, LIAS, LIN28B, LMF1, LTF, MAFK, MAOA, MAP7D2, MARK2, MARK3, MARVELD3, MATN2, MBP, MC1R, MC2R, MERTK, MGAM, MIER3, MIF4GD, MMP16, MORC1, MRPL11, MSRB3, MTIF2, MVK, NCAPD3, NCAPG, NCOA6, NDUFB1, NID2, NINJ1, NKAIN2, NOL4, NOLC1, NOTCH2, NPAS3, NPTX1, NR2F2, NRF1, NRG2, NRG4, NRXN1, NT5DC2, NTAN1, NTM, NUMB, NUP133, NUP54, OMA1, OTOF, PAFAH2, PAX2, PCDH18, PDE5A, PDRG1, PDXDC1, PEX7, PHLDB3, PIK3C3, PITRM1, PKD1L1, PLA2G2E, PLA2G3, PLAC1, PLEKHH1, PLIN3, PLXNA4, POLR1E, PPARD, PPM1D, PPP2CA, PRICKLE4, PRKCZ, PRR11, PSMB7, PUSL1, RABGAP1L, RABL3, RANBP17, RBP5, RELL1, RELT, RFTN2, RNPC3, RRN3, SDK2, SETBP1, SF3B1, SHC4, SLC35D1, SLC35F5, SLC43A1, SLC5A4, SLC9A6, SMAD2, SMO, SMYD2, SNCG, SPINT1, SRP72, STC2, STK11IP, STXBP6, SURF2, SUSD3, SYNJ2, TBC1D9, TEX14, TH, THBS2, TMEM132D, TMEM59L, TNFRSF9, TNKS2, TP53BP1, TPH1, TRA2B, TRDN, TRIM16, TRMT61A, TRPM1, TTC21B, TVP23B, TXNRD2, TYRP1, UBE2B, UBXN10, UMOD, URB2, UVRAG, VDAC1, VPS26B, VRK1, WNK2, XPC, ZFAT, ZFYVE19, ZNF286A, ZNF436, ZNF516, ZNF555, ZP2, ZPBP

Column: 427_2023_709_MOESM3_ESM.xlsx-ChEA_analysis-Unnamed_41
Genes (248): ABCA5, ABCG1, ABCG2, ABHD1, ACMSD, ACOX2, ACOX3, ACSS2, ADRB2, AHCY, AK1, AKAP1, AMBRA1, ANK1, ANKRD50, ARHGAP26, ARID1B, ARL9, ART3, ASAP1, ASB11, ASTN1, ASTN2, ATL1, BAG5, BRAF, BTAF1, CACNA1C, CACNA1D, CADM2, CALCB, CAV1, CAV2, CBX2, CCDC82, CETN3, CHMP4B, CKB, CLDN17, COL11A1, COL6A3, COMMD1, COQ10B, CRH, CROCC, CTTN, CUL1, CUX2, CYB5R1, CYP26A1, CYP26C1, CYP27B1, DDC, DLL3, DNAH9, DOCK2, DPEP3, DTD1, EHBP1L1, ELF2, ENKUR, ENTPD7, F9, FBXL22, FBXO31, FGD6, FGF18, FN3K, FOXJ3, FRMD6, FRMD7, FSTL4, GALR1, GCNT7, GDNF, GEMIN7, GGT7, GLRA1, GNG10, GNG4, GPR15, GPRC5A, GPRC5B, GRHL3, GRIA1, HAS2, HEATR5B, HECA, HMGA2, HMMR, HSD3B7, HSPD1, IGF2, IGHMBP2, IGSF3, INPP4B, INPP5J, ISG15, ITGBL1, ITPR3, KIF22, KIF27, KIT, KLF4, KLHDC4, LAP3, LATS2, LIAS, LILRA6, LIN28B, LINGO2, LMF1, LRIG3, LTF, MAFK, MAOA, MAP3K1, MAP7D2, MARK2, MARK3, MARVELD3, MATN2, MBP, MC2R, MED23, METAP2, MIER3, MIIP, MITF, MMP16, MORC1, MRPL11, MRPL52, MTIF2, MYOF, NID2, NINJ1, NKAIN2, NOL4, NOLC1, NOTCH2, NPAS3, NPTX1, NRF1, NRXN1, NUMB, NUP54, OMA1, OPCML, OPTC, OR13C8, PAFAH2, PCDH18, PCDHB4, PDE4DIP, PDE7B, PDRG1, PDXDC1, PHLDB3, PIK3C3, PITRM1, PJA2, PLAG1, PLEKHH1, PLIN3, PLXNA4, POLR1E, PPARD, PPP2CA, PRKCZ, PROM1, PRR11, PSMB7, PUSL1, RABGAP1L, RABL3, RALY, RANBP17, REEP1, RELL1, RHPN1, RIMKLA, RNF144B, RNPC3, RRN3, SDAD1, SEC24A, SEMA3D, SETBP1, SF3B1, SHC4, SKA2, SLC35D1, SLC41A2, SLC43A1, SLC5A1, SLC9A6, SMAD2, SMO, SMYD2, SOCS4, SPATA19, SPATA7, SPINT1, SPTBN5, SRP72, STC2, STX7, STXBP6, SYNJ2, TBXAS1, TH, THBS2, TMEM132D, TMEM242, TMEM59L, TNFRSF9, TNKS2, TOE1, TRA2B, TRDN, TRIM16, TRPM1, TTC21B, TVP23C, TXNRD2, TYK2, UBXN10, UMOD, UVRAG, VDAC1, VPS26B, VRK1, VWC2, WASF3, WDR62, WNK2, XCR1, XPC, ZFAT, ZMYND10, ZNF236, ZNF436, ZNF516, ZNF780B, ZP2, ZPBP, ZZEF1
